Paper: PMC9014386 (part 2 of 4)
Gene lists read by software from the paper's tables and supplementary files (Rummagene). Names were converted to human gene symbols, whatever the organism studied; row order is not kept.

Column: mmc3.xlsx-DKFZ_SNVs_and_indels_pipeline-Unnamed_17
Caption: and small insertions/deletions (indels) in 32 tumor samples from 22 patients with patient-matched controls (**Table S2**)  Table S2. Somatic SNVs and indels, related to Figure 1
Genes (2350): IL26, ATP23, NPAS1, CFAP43, FXR2, RIF1, SMPD2, COL6A5, NAA25, IFT56, TMEM18, HAND2, MAGI1, RASSF8, TMEM132B, SLC6A8, INHBB, SFTPB, EPHA4, ARHGAP20, TTBK1, ELP5, AARS2, FRMD3, HERC1, GOLGA5, HERC6, CNOT11, NPAS2, NOX5, TANK, COL11A1, REM2, C2CD5, MROH2A, WDR11, COL1A1, HLA-DQB1, UXS1, AVPR2, CAPZA2, RFX3, MAPDA, GRIA1, GZMM, NKAIN2, STAT2, STK38L, ZFHX3, RIC1, ZAN, KATNAL1, RIMS4, BEST1, OTOF, PRORP, ZKSCAN1, ZNF534, DCAF7, STK39, SLC5A1, PRUNE1, RBBP8NL, IL17RC, CCDC157, GRB14, MED16, CRY2, HROB, NDUFB2, POMT2, DBN1, NPHS1, CLK2, NSUN3, SLU7, RREB1, ST7, MYH8, VWA3B, AGBL1, CDK19, PNCK, FLII, MTMR9, DIP2C, USP47, SH2D4B, DCAF4, NOTCH4, LRRC3, URM1, ERBB2, LAMB2, NFAT5, PLCD4, CCS, CWF19L2, C3orf49, PCDH15, CNTNAP1, GBGT1, HLA-DQA1, FCRL3, FBN2, CCPG1, ARMCX4, HID1, XYLB, DIPK2A, KDM2B, MFSD6, ERICH5, ICAM1, ZNF670, CARMIL2, COL12A1, SMAD6, ANO9, ATG5, SSH3, MME, CLEC11A, PTPRB, PRKCQ, SLC35D1, SECISBP2L, CSDC2, VPS13B, HOMER1, NLRP3, ADAMTS20, BRD9, SPTBN5, CAPS, DNAH17, ABCC3, LRIG1, METRNL, SRCAP, STRADB, PCNX2, SCN1A, ATRX, WDR62, SNUPN, AREL1, PSD3, TXNDC16, MMP2, ADRA2B, RDH11, PIGR, ARID2, ADCY8, MIOX, SCAF1, PIEZO1, RHOA, DAOA, RALGAPA2, PKD1, TTC16, NPAS3, CLTC, ADGRL2, WDR75, EYS, SVEP1, MAP2, KCND1, ARMCX6, UTRN, NICN1, PCK2, MAP4, NFKBIB, FOXA2, BCORL1, KCNG1, TTLL11, EIF2AK2, CCNB1IP1, FGB, STT3A, KMT2D, SLC25A37, FAM178B, CHTF18, FAM174A, FOXJ2, PDZD11, PRKRA, NCOR2, SACK1E, NOC4L, RCBTB2, NEB, BTD, PCM1, SPEG, MRPS26, EFCC1, PAN2, PLCZ1, SLC30A8, FMNL2, CPS1, PGCKA1, SEL1L, APOB, CASR, RNF213, ATXN7L3, RNF115, PEG3, MCFD2, TPP2, BSX, DISP3, DUSP2, ZNF526, CYP2B6, LRRC75B, AMACR, CHD4, CTC1, ITGAE, JAKMIP1, KAT6A, CTNS, ESYT1, GALNT12, B3GNT3, SLC10A3, CRACDL, KLK8, IP6K3, GSK3B, EMC8, DDX10, FNIP1, UBXN2B, ANK2, RAD51AP2, CA10, SCN7A, ARHGEF7, MT1E, PALB2, AS3MT, ZNF248, CHD5, SUCLG2, ORC1, PTCHD3, NUP188, SETD2, USP16, COP1, PCDHB12, FICD, EXOC5, GUCA2A, CAB39L, LTBR, TMC3, MYCN, ZSCAN2, PEPD, NUDCD3, SEMA4C, FAM47C, DENND2B, CD300LG, CISD3, PLCH2, GIPC1, KIF1C, MRPS5, MUC16, GPR135, PSMD7, ZBTB11, ENPP1, GOLGA7, OR9Q2, ZZZ3, RBM12B, ALPK1, ACSM3, FAM149B1, SRPK2, TASOR2, SUPT5H, CDON, TTC21B, PTGFRN, TTBK2, CCNH, WNT2, INPP5F, PPP1R10, SEZ6, ARRDC4, PRLHR, AP3S1, HIVEP1, PCDHGA11, NDUFAF5, SCAF11, TEP1, CCDC88C, KIFAP3, ATXN7L3B, DMP1, INPP4B, PIGO, ZBTB9, DCHS2, CDH23, TMEM120B, ATP8B1, ARHGEF25, MYO10, ZNF615, MSH2, OR5D14, SHROOM2, NUDT9, DPAGT1, ADAMTSL4, LIN54, HYLS1, NUTM1, TSC22D1, RELL2, SPACA4, KCNA6, RPUSD1, ATP7B, MISP, EPB42, ZFHX4, ZNF462, PDLIM2, NAT8, MUC12, CATSPER3, PIK3CA, ZNF347, TCEANC2, NUMBL, SOCS1, SPEN, ATP1A4, RABL6, TCTN1, PGAP4, AFP, E2F8, NHSL1, ZFP28, N4BP3, SSH2, SDK2, AP1G2, CA4, KCNC4, PCCA, FLT3, RBM15B, SHBG, TCP11, SRP68, AUNIP, ITGB6, LAG3, PTPRM, NOTCH2, ZNF100, MUC7, KRT13, KLC2, UNG, FAM78A, DIAPH1, RNF139, CD2, APOL4, AP3D1, C3AR1, VPS72, MYT1L, FEZF1, EFTUD2, PPRC1, USP37, FSIP1, PLEKHG4, ADGRL3, PPP1R9B, PNN, GDPGP1, IFT172, SCAF8, KASH5, SLC26A4, TTLL5, SMURF2, CEP68, FBXW9, ZBTB38, OR7C1, OR1L3, SYTL2, HDAC4, TDRD15, SLITRK4, VWA7, CA9, FIG4, LCP2, ADCY10, YBX3, PLEKHA1, SF3B2, USP40, MYEOV, GBA1, DMXL1, LRTM3, PTPN18, ZNF2, CEBPE, CELSR3, GJC2, ZMAT4, LRRC31, CCDC154, APMAP, KCNK5, MCTP2, IRX3, GOLGB1, TRIM68, SEPTIN4, MYLIP, NEDD4L, ADAR, XRN1, PIP4K2B, ESRP2, PELI3, MALRD1, NQO2, TMEM106B, OR6C2, LEKR1, CYBC1, LIN52, CHD6, ABCB11, SSC5D, NFS1, DSP, GIGYF2, POLA1, SERPINB8, DLEC1, CAPN11, DNAH11, ACADSB, APLP2, C22orf23, UNC13A, BDH1, TANC1, SLC26A11, WDFY4, DENND4C, SLC22A7, CLEC14A, UBA3, CACNA2D3, TNXB, N4BP2L2, DAPK2, LGALS4, EIF4EBP1, INCENP, CCDC57, SLC36A3, MAGEA11, MAP1A, SLC11A2, GNPTAB, PRR12, MAP3K1, DEMA1, INTS6L, ATP8B2, PWWP2A, ZNF574, PHTF2, DNMT3B, FAT2, CRTAP, TBC1D26, MDN1, SIRT3, TRUB2, NUB1, TMEM62, DOP1A, CDK12, COQ8B, SEC24B, SLC1A5, DEUP1, DCBLD2, GGA3, CYP4X1, CYB5R2, TSPEAR, IL17RE, FRY, RNF212, MUC17, CERT1, ZNF708, FAM171A1, ABCA13, KLF8, KANSL3, CASD1, SYNGAP1, PHF20L1, SULF2, GSK3A, CHST9, HAVCR1, KLF3, PAK4, CD320, SLC25A30, EGR1, NKX6-3, RAB10, TM7SF3, TENT5B, AMPD2, KIF26B, DUS1L, PPP1R3G, TMEM229A, CKS1B, MNMIP1, LMTK2, GNPNAT1, PDE11A, SHPK, CUTC, IRS2, SH3RF2, MICAL3, TCEAL3, ITPR2, ZDHHC1, NR2C2AP, CRYBA1, INO80D, UBXN11, ZNF525, SNX6, TYW3, EFNA1, RASGRP3, DNAJB1, CHMP1A, TM6SF2, C19orf81, PPP1R37, AKT3, TTN, RBM39, CEP78, FLVCR2, OOSP1, CLDND1, CAPN3, HSPH1, XPC, GABRP, PDHB, TEX15, MYO1B, TTC17, PCNX1, REV3L, TJP2, USP15, MYH7, ZNF471, ZYG11A, WASF1, GBA2, ATP2B4, CLK3, GLG1, PTGR1, AKAP8, PEX14, TWF2, OR8B2, NDUFA13, SLC43A2, ANKRD13D, FKBP1B, PARK7, SDR42E1, KCNT1, FAM174B, PSEN1, SESN1, TTLL3, SLC31A1, USP45, FMO4, ZNF563, ABCA2, C9orf43, COPB1, TFCP2L1, ACVR1B, CBLN4, RXRB, NCKAP1L, SCAPER, DCDC2, ST18, SYNE2, TMEM63B, PLXNA3, ARHGEF15, TMED3, AJUBA, CDYL2, NOCT, PPARGC1B, CHADL, PCDHGA6, POU2F1, CENPC, F8, HNF1A, SOAT2, PARP4, DDX47, CERS5, GPRIN3, BIVM, PODXL, CAMTA2, PLXND1, LOXL4, IDE, RAB11FIP3, SORCS3, TGFBR1, IPO11, DCBLD1, KIAA0408, NBR1, ZC3H11A, MYH7B, EZH1, EXPH5, STAG3, GRAP2, SPACA3, KPNA7, RALYL, SSB, BLM, AFTPH, YPEL1, PSMB10, WDR17, HPSE, RCL1, ZBTB4, SLC26A5, ILK, KLF12, TRIM37, GSTO2, UHRF2, TMCC1, PRCC, GET4, ZHX2, FKRP, LZTS1, NAALADL2, SYNCRIP, OGT, NDUFA9, SLC35B2, IDUA, TET2, CAPN7, PRDX5, ACVR2B, COPB2, PARP14, PITPNM2, EBF2, LFNG, ARSD, LENG8, C4orf50, LRIG3, CLASRP, TIGD3, CEP170B, ETFBKMT, PWWP3B, TTLL1, GFOD1, HIVEP3, TAF2, BSCL2, RGL4, COL25A1, ADGRB3, CDK14, EFNA4, CATSPERG, MAK, BTBD3, SPATA31D1, TMEM156, OR1Q1, RASGRP1, LPIN3, FANCG, ABCC9, PIK3R6, MEP1B, FNDC1, CNBP, COL4A1, ZCCHC14, CDAN1, CPT1B, B4GALNT4, CST3, WRNIP1, SEMA3A, ZNF337, MON2, SKIC2, UNC13B, PDPN, C19orf53, RIOX2, ADCY2, ZNF142, ENTPD5, KLHL2, PABIR2, ATP11B, GALR1, TMPRSS11D, SGSM2, DHX33, L1CAM, RIMBP2, COL4A4, CLMN, ASB6, TRIM14, PNPLA6, PFKFB2, FAM221B, FCRL5, RYR3, RBFOX3, BLTP1, LAMA5, BEST4, RNF34, FOLH1, POC5, BIRC6, BOD1L1, OTOG, LRRC34, DST, SLC45A4, TNK2, SLC5A7, UMPS, FAM161B, MEI1, LCN9, GOLGA6L2, LARS2, MYL5, FBXO8, ATP2B1, MACF1, MRO, TBC1D12, CCDC39, KANSL1L, BEST2, PDS5B, OR2A5, SETDB1, PPEF1, NHLRC1, MUC21, EHBP1L1, ZFP36L1, ESCO1, CGRRF1, DENND1A, RPA3, PAM, CENPE, PRKAG1, DDX4, TRHDE, ACSBG2, USF3, POU3F1, SIPA1L1, CACNA1D, RASEF, CDCP1, ENO2, HRC, PGM3, CLASP2, SLC35A4, EFHD1, PROCA1, TNPO2, ZNF782, BTBD7, MED14, NLRC4, FAM47E, HUWE1, KRT37, MBTD1, MYB, HOATZ, PPFIBP1, TINAGL1, GPSM1, ZNF133, DCTN2, LSM14B, RAD21L1, KMT2C, GGA2, NUP98, ALDH16A1, PRKAR2B, SH3GLB2, MFHAS1, NPC1, ADAMTS10, NFRKB, HIVEP2, ARHGEF3, PTPRZ1, LZTS2, TANC2, SERHL2, RFX7, PLD1, CCM2, HSD3B1, NR2C1, DHRS12, CPQ, EFNB3, DAB2IP, FSD2, KCNQ2, TESK2, BDP1, MAZ, ASL, AGTPBP1, MLH3, GNAS, ZBTB7A, TXNDC5, GPBP1L1, LYL1, SNAP25, WDR83, ESF1, ITPRID2, SYDE2, LDB3, MIER3, G6PD, ERV3-1, SPIRE1, SLFN12, ABCD3, GPC4, AKAP13, HNRNPM, RYR2, ANKRD66, CDC42EP1, SLC38A5, DSC1, SP1, NOTCH1, TRIM25, PRRC2A, TMEM132A, HHLA1, FAM111A, OR2AT4, SOWAHA, TBC1D4, KLHL11, LEO1, GCC2, COL3A1, PIBF1, GOLM1, TMEM160, ITGA2, USP22, UBL3, RPGRIP1L, DNAH2, FBXW7, VPS13A, NODAL, PTPRO, ADAMTS1, CDKL3, TIPRL, GPR132, RNF123, NEIL3, EXOSC8, UGGT1, CSPP1, SREBF2, TRMT44, ZNF646, GJB2, PGLYRP2, HTT, ZNF366, DNAJA1, USP53, MYO15A, ZNF320, MPC2, RALGAPB, DENND4A, PASK, ZNF544, RBBP6, GRID2, RASGEF1A, IFT140, ITGA8, ACSM2B, PKHD1, ELAVL3, ARHGAP32, DAAM2, GLDN, TIAM1, P4HTM, ESYT2, KYNU, COL4A3, ARHGAP24, TJP1, NUCLEOLIN, SACK1D, PGM1, DDX60, DNMT3A, CFAP96, ERCC2, MLXIP, DMD, TCAIM, MYOM2, YEATS2, DBNDD2, STK11IP, LPCAT3, FKBP10, TMEM87A, ACVR1C, ZER1, ZNF490, LACTB, CCDC18, IL10RB, PPCS, PSMB8, GRIK2, GDPD3, ATG4D, PREPL, PAPPA, GORASP1, PITHD1, FAAP100, CACHD1, PNISR, CNGA3, ZACN, CLIP2, EEIG1, CADPS2, COLEC12, TLDC2, MUC4, CNNM3, P3H1, LGR4, CDK7, MIOS, NPEPPS, RAPGEFL1, CASKIN1, NPFFR2, HIPK4, ACBD7, ABCC10, ATP5MGL, TAF15, ZMYND12, NHLRC2, PEX1, PCDHB3, KIF1B, ZFYVE28, ZMAT3, NCKAP5, MTERF1, BBS9, NUP88, TOPBP1, ANXA4, DDX1, SERPINA3, ACVR2A, SCAF4, ACOX1, ANKRD26, ARID1A, ZNF182, KLHL29, FMN2, RAPGEF4, TAOK2, CACNA1E, RPUSD3, MAP3K9, NAT10, EML5, DIDO1, BRAP, SI, ELOF1, MATK, ANKRD17, GALM, USP54, PHACTR2, CTNNA2, CDT1, MRPL55, TSC2, PLXNB3, PPFIA2, SKIC3, MCM10, CRISPLD2, PLCB1, APPL1, OTUD3, KCNN2, UNC45A, PLEC, COL5A2, SLC45A3, CDC42BPA, CCSER2, SLC18A2, RUNX1T1, WFDC11, ZNF473, PCGF1, SEPTIN1, SHC2, CRAMP1, ATP4A, ZCCHC2, TSSK4, APCS, PDCD7, SLC22A13, VPS39, MAP2K7, TBC1D10B, IL22RA1, AGMO, MMACHC, GRIK5, USP42, ANAPC15, RESF1, NKTR, DYNC2H1, TPH2, NUCB1, SLC3A1, CXXC5, CIT, ZNF485, ITCH, MLIP, HIC1, MEGF11, KBTBD2, TYROBP, ARHGAP44, WNK4, LAX1, PKD1L1, PRR33, ANKRD12, CLEC12B, OPLAH, PROC, THNSL2, FGD2, PRSS57, DCUN1D4, ACOT13, HEMK1, TMPRSS11A, ECPAS, A2M, NLRP4, FBXL18, OPTN, HOOK1, EPG5, SNX9, LHX2, WWP2, ADGB, AHNAK, TATDN2, AGXT2, ATXN2L, LINGO3, ATF1, CHEK2, DOC2A, HECTD4, RGS11, FCGBP, VRK2, VAV3, RBM34, PRG3, CXXC1, ADNP, MT2A, CFAP46, RORA, PHRF1, DMAP1, LRIT2, TRAPPC2L, WWC3, SAMD15, ZNF789, FREM1, SPTBN4, CADM1, ZSWIM8, TDRD7, AFG2A, ZNF638, HABP4, OR4D5, GPR75, MTOR, POSTN, WDR53, ZNF778, GEMIN5, B4GALT6, NXT2, SPTAN1, MAP1B, ZNF292, MMP28, PPM1D, LRRD1, ZFHX2, MC2R, TRPV2, ENC1, ITPKA, TRA2A, GPANK1, SPAG9, CLMP, TTF1, CELSR2, ZNF407, ABCA3, ZNF579, DDX31, EGFLAM, MYO16, EPB41L2, FEZ2, CPSF2, NR1D2, BEST3, GCC1, IST1, BMP8B, RECK, IRF2BPL, FAM124B, VDR, CD44, CCDC93, MAP4K3, SEC16B, KMT2E, EGFR, UBN2, COLGALT1, OXR1, MORC2, STRN, TOMM34, SMC3, SCGB1D2, CDH26, ATG4C, SP100, CORO1B, TMEM131L, LRP2, WNK3, OR8H1, GRM8, SAMD8, PRPS2, TSNARE1, ANKEF1, VPS37B, ZMYND8, NOP56, KALRN, PPARGC1A, MYBPC1, ISG20, CDC42BPG, TTC5, CCHCR1, MUC2, TBK1, ALS2CL, FYTTD1, MYLK, WHAMM, ABHD11, SLC22A15, CEP162, LRP8, NGEF, PKP1, ARHGEF10, PTPRG, NCOR1, ST7L, LGI1, ATRNL1, IAH1, PLXNB2, HYCC1, SYBU, INHBA, SMURF1, BSN, ALOXE3, RAD51C, HCRTR1, ABL1, HINFP, SPG11, PPP6R3, CYBB, RBM12, ZNF618, CANX, VSIR, FAABTP, PCDH19, SUCNR1, IFT54, TUBGCP3, ADAM19, KIAA1614, SF3B3, NELFCD, N4BP2, NPC1L1, POLR2A, ZC3HC1, DRD4, FOXD4, GIMAP5, REEP2, LMLN, SMC5, AGPS, SP4, CMYA5, TP63, KIF18B, AR, C1orf94, C6, HUS1, NFX1, TRIM36, PRICKLE1, SLC35G2, DDX41, PCDHGB7, DNASE2B, TIPE3, SOCS2, ZNF140, WASHC5, GASK1B, NDUFAF6, PRDM4, ZC3H6, COL4A2, VPS26C, MECOM, FAM219B, DOCK8, IL22RA2, UBA5, BBS12, RASAL2, TEKTL1, CDC14B, PCLO, NR4A3, ABHD15, ME1, AMOTL1, OR2A12, ARHGAP26, TSGA10, TTC7B, SH2B3, MCM3AP, SALL4, ADAM29, RELCH, MAPK7, FAM53C, PPARA, TRIO, TFAP4, IRF4, MED13L, RSPH1, SEZ6L2, HFM1, REPS2, COL20A1, EMC10, EIF2AK3, OXNAD1, SCN10A, CFAP74, OR51B4, MYH2, NOXA1, CELF2, GPD1, ADCK1, RNF130, ZFR, RGSL1, ADAMTSL3, MPDZ, RTL9, TP53, APOBEC1, PDE6H, CSMD3, PPP5C, RAPGEF5, HYAL3, ABCA9, FAXC, AASS, PLOD2, EP300, SERPINB5, SLC22A17, USP44, FBXL4, BRCA1, PPP2R1A, KIF19, STARD9, FIP1L1, TRPA1, UNC79, ADD2, EIF3L, RNF20, EP400, THBD, SPAG8, PPM1N, CNTN3, GANC, DENND5A, PFKFB1, NSMF, EPS8L2, DNAAF11, ITGB5, HMCN1, RBP7, ATXN3, SCPEP1, NKD1, RBM33, SRPRA, SDS, USP4, PGAP6, MBNL2, ZBTB44, FBXL13, PAXIP1, CTSC, TMEM43, NPR2, AFG2B, GPATCH2, KIDINS220, POFUT4, TMEM235, KANK2, CTNND1, EML4, MYORG, ADAMTS16, SLC25A39, EPHA3, TPTE2, TRAIP, NBEA, ARHGEF37, UFC1, NIP7, GPR151, OR6M1, KIF16B, HSD3B2, CYP3A43, RBM5, ODF4, DICER1, ABCB9, SIN3A, VWDE, SMARCA2, MAST2, PHF21A, GAK, COL5A1, DDX54, CASC3, SLC16A4, SPTBN1, ANO8, AHR, EIF1AD, MYH3, RUFY3, KLHL1, CARD14, RBM6, ARMC9, NELFE, SLC35F3, CCR4, SPSB3, POLN, HSF1, TAF1C, ITGAD, DCT, RNASE9, ZSWIM6, SNX29, IFNA2, SPCS2, DNAH8, PATL2, TOGARAM2, C1orf167, CCM2L, VWA3A, RPRD2, PICALM, GPR17, IGSF10, DGKI, ATL2, OR10J5, NWD2, MEIS2, VIPR1, CAND1, ABCA12, DAAM1, MFRP, HNRNPK, DRD1, KNL1, RAB3GAP2, SLC25A44, GBP4, RAB11FIP1, FRMPD3, GAREM1, CCDC62, KRT5, RAD54B, MYCBP2, ACTN2, DCP1A, RP1, SRI, PLEKHH2, RND2, EBLN1, ADAMTS2, FBRS, ZC3H13, ZNF281, SLC47A1, DOHH, PFAS, SOBP, MYG1, GFPT2, RHOU, TRAPPC12, NUDT14, ASCC2, ULK4, HIRIP3, TBC1D22A, ABCC6, BCL2L2-PABPN1, PPP3CC, WDFY3, NDC1, CILK1, RABEPK, BGLAP, INTU, LRRC43, POR, CFAP54, ANAPC1, FAT3, SPATA31H1, RASGRF1, PTPRD, CBL, LRRC4, NLRP14, ZNF326, GRIN3B, METTL27, SERPINA4, SEC14L6, TRMT61B, RERE, DNAH6, RAB37, INPP5K, HAS2, ZRANB1, BBS10, TOP3B, ZNF469, SSH1, IRF3, EMID1, TSC22D4, TRAK2, RHBDL1, ARAP2, DHX38, ABCD1, ATG16L2, WWC2, ELP4, NES, TMEM63A, FSIP2, MACROD2, SSC4D, RNF222, ANKMY1, ARHGAP6, DCTN1, SH3GL2, UBE4B, C6orf15, CHD1, THAP11, MTRR, ARMCX1, BRCA2, SLC9D1, COL5A3, VCP, KCNK7, LAMB4, MAGI2, PCDHGB3, PMPCA, PADI2, UBE2J1, TBL3, TGFBR2, ALCAM, GIMAP8, SACK1A, MYH1, AHCY, RHOT1, COL7A1, MPPE1, MED12L, RARS1, USB1, TENM3, POGLUT3, IPO5, EFS, TMEM253, LRP1B, ERICH6B, GNL2, FAM184A, RAPH1, RTTN, ZNF398, CTCF, SLC27A3, GALNT17, TPP1, SLC5A6, DCP2, IRS1, FGL1, ZNF583, TP53BP1, C8G, QRICH2, NAV2, DSCAM, UNK, LYSMD1, PRMT5, CTTNBP2, LDHD, SYNM, ARRDC5, OLFM2, FLNA, LAPTM4B, MARCHF2, C8A, PCDHB11, PRSS50, VWA5B2, KMT2A, GABRB2, NCAPH, MMP19, NOP58, SPR, KCTD2, DMRT3, ANOS1, RAP1GAP2, VARS1, ZNF468, ATP8A2, LMO7, USP14, KLHL40, ZNF683, AFDN, RNPEP, REX1BD, VPS26A, SMAD7, ASB1, MBD2, SMARCC1, TGM7, ZSCAN9, U2SURP, SMIM11, NDUFV2, P2RY2, C1R, TIMD4, SECISBP2, KNOP1, C1orf56, SMG7, HELZ2, ZNF74, ATG9A, IFI35, ZC3H7A, SLC4A1AP, CLASP1, SLCO4C1, CEACAM18, ZDHHC8, FBXW2, ANKS6, BYSL, LAMC1, CDK18, CILP, OSBPL1A, EFNB2, DOCK4, ASXL3, NAA30, GPR82, CHN2, SIRAL2, ARAP3, CIB3, SUCO, KEAP1, SF3B4, LEPR, KANSL2, HLA-DRB1, PLCB3, RC3H2, FBXO34, ALK, ADGRG4, ZNF235, ZNF875, POGZ, NRP1, SSR1, NOP14, PDCD11, GJA5, ZNF653, EXOC4, HECW2, CECR2, GNPTG, NFKB2, MAVS, LYZL4, KAT7, CCDC70, FKBPL, SRP14, DENND1C, IFI44, AP4M1, MUC19, ASS1, SMYD1, TRPM3, PCDH9, HSP90AA1, GTF2F1, COG7, KAZN, ZNF860, RAD23B, KRTAP19-7, NHSL2, KIF14, MAP4K1, SYNJ2, UBQLN4, ABCG2, MCAT, PRKCSH, POFUT2, PATJ, SFSWAP, VEGFB, ZNF444, EIF6, MINK1, UTP20, ALOX12, LNPEP, PIK3C3, PKN1, FASTKD5, ARFGEF1, PRR16, BTNL8, SELENOI, ZNHIT6, MTFR1L, APBA2, SMG1, FAM161A, EPN3, RASSF6, THBS1, ADAM11, PRPF40B, EFHD2, CFLAR, RPRM, PHYHIPL, BTAF1, SSUH2, OR51I2, TTC7A, NPTN, POLK, C6orf47, RPUSD4, KLHL18, ECSIT, HYOU1, KDM1B, DNAJB2, PEBP4, OBSL1, TLE6, DCAF15, CAMSAP1, MTG2, ECI2, NUF2, GLB1L3, ACSL4, LCMT1, EGLN1, CFAP161, AOX1, OR10G8, DHX16, FAM186A, SLC8A3, FASN, SDCCAG8, ACSS1, USP27X, DNAJB7, NAB1, SLC24A1, KIF4A, SCN3A, DPH5, CEP250, HHATL, BCL6, LVRN, ZNF707, BLVRA, ABI3BP, CD40LG, INTS7, CDH15, LRRC8D, ZNHIT2, LIMCH1, STAR, RAB8A, PUM2, FAM216A, PPP1R15B, ABCG8, CAPNS2, MST1R, SLC7A11, PLCH1, EHF, CLTCL1, TICAM1, ARL5C, GUCA1C, ARTN, KCNU1, SPINK5, SHB, NTRK2, SCUBE3, CDK2AP1, HKDC1, CDCA7L, ZNF648, ZNF655, NOM1, PCMTD2, NXN, ZC2HC1A, PLEKHA7, CACNA1S, CARD11, TESK1, CALY, RAG1, ENO1, PROSER3, CDK5RAP3, CNTN5, CAPN12, EHMT1, AGO1, CNTRL, WDPCP, PLA2G4C, HSP90B1, VAV2, CFAP97D1, JAG2, DZIP1, ZNF573, LAT2, NFATC1, RELB, C12orf42, OR2A2, PHC3, PRELID1, SIDT1, PRG4, MDP1, CNR1, PSD4, AACS, EIF2B4, KCTD16, LAYN, EEA1, NIPBL, RGS12, PTPRT, ATL1, TBL1XR1, GIT2, ANKRD50, SHFL, NNMT, ZBTB1, BEND7, SULT1B1, RCOR1, SDK1, CSE1L, DCTN4, COL14A1, PCDH17, CFAP57, SPATA31G1, PTPN23, COL18A1, YAP1, MT1F, SLC36A2, SLC43A1, GRM4, FTSJ3, ZNF559, WIZ, WDR64, RASAL1, MYO7B, TBC1D28, OR5D13, FANCF, SEC23B, STIL, TRAK1, SLC47A2, HDLBP, NAPEPLD, TBC1D30, ITPR1, SLC38A11, ERCC4, SLC4A10, NUCB2, RMND1, LIG1, JAK1, VCAN, FN3KRP, RPL3L, PABPC1, MYSM1, P4HA3, TINF2, FERRY3, SEMA6D, FNDC3B, NUP205, EXTL3, TRAPPC14, CNGA1, KDM5A, HMGCS1, NLRP12, PWP1, FRMD4A, TMEM200A, ESR2, PPIF, CCDC40, CAMK2B, DUSP10, NDUFAF7, PSMB4, EFCAB6, FHOD3, BACH2, CNOT10, CHST11, ZNF512, TMEM97, EFCAB5, LPP, BPTF, TAF4, TDRD5, RPS2, TAF7L, RSBN1, DOCK7, PSME4, SAT2, CEP192, FRZB, ROCK1, SERP1, PRDM10, JHY, ARHGEF40, KIAA0232, UNKL, SHE, MTMR11, KMT5A, NRIP1, HGS, FLCN, STON2, CEP126, DYNC2I1, DTL, GRK4, NME7, UQCRC2, KLK3, ACTMAP, ZNF334, EIF4G3, SMCO1, ANKRD53, MAMLD1, NRCAM, KHDC3L, TRPM1, LRFN3, INSYN2A, ACSF2, KRABD3, SLC4A5, AP4B1, ADAM20, AMER2, ELAPOR1, KIF20B, SYNE1, WDR26, SCYL3, TRAPPC10, YLPM1, NUP153, RAI1, CDK5R1, POLD4, ERMP1, BCAS3, MYL6B, LONP1, ZCCHC8, PHC1, ODAD3, RC3H1, FAT4, TMEM179B, MZF1, EVPL, EI24, GORASP2, CD248, GCN1, FILIP1, EDC4, SLC35E4, PARD3B, KANK1, TIMM21, HEATR9, NBEAL1, ARHGEF4, RELT, PKLR, TNRC6A, OSBPL6, PRSS48, ZNF560, GLIS1, COL4A6, GNAQ, PRRC2B, KRT4, ITGA7, MPDU1, ZNF831, ABHD16A, DGKD, SUGCT, PSMA1, RDH14, CTDSP2, CAMSAP2, NSMAF, ENTPD4, CHD3, TAS2R5, IDH2, BMS1, HTRA1, WDR7, VMP1, SPAG5, ACACA, JADE2, CYSTM1, METTL9, KRTAP13-3, DDX24, DGKB, OBSCN, ZNF227, LRRIQ1, SLC13A4, BRD10, CBX5, SEMA5B, PRDM15, LLGL2, PIEZO2, EIF4G2, ASPM, MYH14, ARHGEF11, EXOSC9, C2orf78, SRSF11, PLCL1, UTP6, PPP1R9A, MAP2K5, UBXN7, LRRK2, LILRA5, MKS1, ANAPC4, OLFM1, CEP350, DHRS11, PPIL4, USP21, CEP83, OR6C70, ZNF804B, SLIT3, NRAP, IGF2R, DRGX, FCSK, CYP8B1, MTERF4, ALG9, ZMYND11, SCN9A, MROH1, GIGYF1, ARHGAP27, HRH1, SCARB1, GRIK1, ACSBG1, EZH2, CAMTA1, DNAH3, CERKL, ROPN1L, GDF15, PPP1R12B, NOL9, B3GNT8, TRAFD1, A2ML1, IFIT1, DPH1, IL1RAP, RRP36, AJM1, PPFIA1, NLN, CTPS2, ADAM18, PANK4, UBE2C, RTN4, HNF4A, SLC33A2, INTS1, DAG1, SGSH, TRRAP, TTC31, DMXL2, NRDC, SPPL2C, TBC1D23, RPH3A, OPRPN, ZDHHC6, TUSC2, SIK2, PLBD1, PDE1A, WNT16, RASGRF2, ZFPL1, LTBP4, CEP295, ZC3HAV1, FUT8, CASKIN2, PIAS4, PRRC2C, SLC9C2, CDX2, RECQL5, ZNF551, DPF2, USP28, MADD, ZNF266, VWF, BANF1, UBR5, DYNC1H1, MIEF1, OR1N2, KDM2A, MEFV, MCC, RIMS2, ATG7, PEX6, DDX19B, MLLT1, CARD10, ERRFI1, ZNF792, SLC44A3, USP34, ORC6, RBBP8, GLI3, MRNIP, GBP2, ZNF215, GLYATL1, BRD7, BICD1, ZFAT, PARP6, CRHR1, CPA2, MYO9B, DEAF1
